Gene lists read by software from the paper's tables and supplementary files (Rummagene). Names were converted to human gene symbols, whatever the organism studied; row order is not kept.

Genes (14): ABO APOA4 APOA5 APOC3 CDKN2A COL4A1 COL4A2 CTNNA2 IRS2 KCNE2 PIK3CG PINX1 SH2B3 SMG6
Column: 1475-2840-13-77-S1.xls-Sheet1-Unnamed_1
Caption: Project (NHLBI GO-ESP). Coding SNPs identified as possibly damaging or probably damaging by PolyPhen2 [**1**]  Additional file 1Genotyped SNPs carried forward to analysis for clinical and subclinical CVD as well as blood lipid traits. MA %, Minor Allele %  Click here for file

Paper: PMC4021556
